Source: Rummagene, which extracts columns of genes from supplementary tables. Genes are given as human symbols even where the study used another organism, and not in the table's order.

Genes (16): ABCB1 ABCB6 CRHR1 CYP2B6 CYP2C19 CYP2C9 CYP3A4 CYP3A5 FARP1 HDAC9 ITPA NR3C1 SERPINE1 SLC35A2 STIP1 TPMT
Column: Table1.DOCX-0-Target
Caption: Click here for additional data file

Paper: PMC9355498
